Paper: PMC12061824
Source: Rummagene, which extracts columns of genes from supplementary tables. Genes are given as human symbols even where the study used another organism, and not in the table's order.

Column: 12672_2025_2550_MOESM4_ESM.xlsx-Sheet1-TableS4_Potential_causal_relationship_between_eQTL_and_papillary_thyroid_cancer_in_validation_analyses
Genes (7): ENTPD5 LY75 NPTX1 PPP1R14A S100A12 SIGLEC5 SNAP29
